Paper: PMC12311108
Source: Rummagene, which extracts columns of genes from supplementary tables. Genes are given as human symbols even where the study used another organism, and not in the table's order.

Column: 41423_2025_1314_MOESM2_ESM.xlsx-Table_1-The_list_of_antibodies_used_for_flow_cytometry_analysis
Genes (20): CCR7 CD19 CD2 CD276 CD28 CD4 CD58 CD8A CTLA4 EGFR ENTPD1 GAPDH HAVCR2 LAMP1 MAPK3 NR4A1 PTPRC ROR1 SELL ZAP70
